Source: Rummagene, which extracts columns of genes from supplementary tables. Genes are given as human symbols even where the study used another organism, and not in the table's order.

Genes (9): FNDC5 PMAIP1 SPRY2 ANXA2 APOD C2CD4A MAP3K4 FGF14 FKBP10
Column: 40478_2023_1517_MOESM1_ESM.docx-2-Sequence_Definition
Caption: and sequencing. The detailed clinical information of each patient is shown in Additional file **1**  Additional file 1. Table S1. Clinical demographics of gonadotrophic pituitary adenoma patients in hPASC culture and sequencing; Table S2. Clinical demographics of invasive and non-invasive gonadotrophic pituitary adenoma patients for Real-time PCR quantification; Table S3. PCR primers for verification of 9 candidate genes in invasive and non-invasive gonadotrophic pituitary adenoma

Paper: PMC9906881
